Gene lists read by software from the paper's tables and supplementary files (Rummagene). Names were converted to human gene symbols, whatever the organism studied; row order is not kept.

Genes (20): AURKC DOT1L DZIP3 HDAC11 HDAC2 KAT2B KAT6B KDM5C KMT5A NCOA3 NEK6 PRMT3 PRMT6 RNF20 RPS6KA3 SETD2 SETD5 SETD7 SMYD3 SUV39H1
Column: oncotarget-07-61136.nxml--Gene
Caption: We had previously established a GEM-resistant cell line (PANC-**1**)  Alterations of chromatin-modifying enzymes in Gemcitabine-resistant PANC-1-R cellsPRMT3PRMT6SETD7DOT1LG9aSMYD3SETD2SETD5SETD8SUV39H1KDM5CDZIP3RNF20NEK6AURKCRPS6KA3NCOA3KAT2BKAT6BHDAC2HDAC11

Paper: PMC5308641
